Paper: PMC7150052
Gene lists read by software from the paper's tables and supplementary files (Rummagene). Names were converted to human gene symbols, whatever the organism studied; row order is not kept.

Column: main.nxml--Unnamed_0
Caption: CX3CR1 on the KLRG1pos/CD27low NK cell subset (Gregoire et al., 2007; Bernardini, unpublished observations) (**Table 15.1**)  Chemoattractant receptor expression on the main subsets of human and mouse NK cells subsetsCD56lowCD16highCXCR1CXCR2CXCR3CXCR4CCR1CCR2CCR3CCR4CCR5CCR6CCR7CCR9CX3CR1ChemR23S1P5
Genes (16): CCR1 CCR2 CCR3 CCR4 CCR5 CCR6 CCR7 CCR9 CMKLR1 CX3CR1 CXCR1 CXCR2 CXCR3 CXCR4 NCAM1 S1PR5
